Paper: PMC4405377
Source: Rummagene, which extracts columns of genes from supplementary tables. Genes are given as human symbols even where the study used another organism, and not in the table's order.

Column: v1.xml-Table_1-Aliases
Genes (13): ACTL6A, ACTL6B, ARID1A, ARID1B, ARID2, DPF1, DPF2, DPF3, PBRM1, PHF10, SMARCC1, SMARCC2, SS18

Column: v1.xml-Table_1-SMARC_nomenclature
Genes (7): SMARCA2, SMARCA4, SMARCB1, SMARCD1, SMARCD2, SMARCD3, SMARCE1
